Gene lists read by software from the paper's tables and supplementary files (Rummagene). Names were converted to human gene symbols, whatever the organism studied; row order is not kept.

Genes (1335): ALDH3B1, NOP10, LSM6, FTL, CD6, ATP5MC2, TPI1, PSMA6, STK17A, TGFBR2, HNRNPF, NDUFA13, ENY2, SRSF9, GRK2, NLRC5, AHNAK, CLK1, ARID1A, CD81, UBE2L3, ARHGEF18, SEC62, ESYT1, EEF2, S100A4, GLIPR1, ATM, NUMA1, GNB2, ZFP36L2, PSMD4, LILRA6, CCDC85B, APOBR, OXA1L, MYL12A, SCIMP, PECAM1, TLR2, DYNLT1, EIF4E2, CTSW, PRKD2, MS4A6A, FBXO7, MGAT1, STAT5B, MAPK14, TBC1D10C, NUP214, CD93, GLRX, AP1S2, MAT2B, APLP2, RAD21, CMTM6, TRIP12, RUNX3, RHOG, DYNC1H1, SKAP1, TOMM6, ACAA2, LYZ, ARL4C, ACTR2, MANF, RXRA, SH3BP1, TALDO1, GNAS, ACIN1, CD79B, RPL39, RPSA, ATP5MC3, PSMB4, PLIN3, MBNL1, HP1BP3, ITPKB, RASGRP2, FRAT2, SLTM, DUSP1, CR1, CTSZ, MAP4K1, EIF5B, NDUFA1, TIMP2, PAK2, NDUFA12, PSMB7, CYFIP2, ZYX, KIAA2013, CD68, UBXN6, ERGIC3, BUD31, EIF4EBP2, CD300A, IL16, DUSP6, ATP6V1E1, IFNGR1, TLE5, IFITM2, HNRNPA2B1, UXT, NDUFB10, JPT1, LRRFIP1, CYBA, AAK1, GIMAP7, SDF4, TMEM127, PIP4K2A, PRDM2, GZMB, ARHGAP45, IL32, IRAK1, AP3D1, ITGB2, PARP1, NPC2, TPP1, RPL36AL, MAP2K3, OGFRL1, MRPL23, AUP1, SLC25A39, BTG1, CASP1, ANXA2, STXBP2, SPOCK2, DYSF, DGKA, LILRB2, KLRD1, NPM1, CRTAP, MRPL54, PLEC, ROMO1, DOK2, RPS7, DECR1, GBP2, TP53, XBP1, IL27RA, PRDX3, CCDC88B, MYO1F, ATP6V0C, S1PR1, ABHD17A, SNRPD2, MYL6, FTH1, TMEM258, CAPG, DYNLL1, UNC93B1, IRF8, TREX1, TXNDC11, PTPRCAP, MGST1, BNIP3L, EDF1, NDUFA6, RWDD1, LEF1, RBM25, TBXAS1, TNFSF10, ANAPC5, PKM, WARS1, TMEM256, TUBA4A, TTC3, CCND2, FGR, MCL1, PCMT1, ID2, DENND2D, SQSTM1, IMPA2, ECHS1, DPM3, PSMC5, IFI6, MBOAT7, PTBP3, IFNAR1, TMEM50A, SEMA4D, SSR4, DAD1, HBA2, PSMD7, LGALS2, TAGAP, PFDN1, GBP1, ADAR, FPR1, TPR, FCGR3A, ATP5F1C, NDUFAB1, EIF4B, PET100, SMCHD1, RPL23, SLAMF6, TRIM28, ACTR1A, HNRNPA1, CYB5R3, GAA, AKAP13, SELENOW, STOM, CHD3, CKAP4, MLLT6, H2AZ2, PRMT2, H1-3, BSG, DNMT1, HSBP1, KCTD12, SYNE2, TMEM205, UQCRQ, STAB1, PACS1, SRSF2, LYAR, GPS2, AGPAT3, LILRB1, SECTM1, VPS13C, FKBP15, AKT1, CAPNS1, ZFP36, RBMX, RELA, CD37, UPP1, SEC11C, MATR3, ETHE1, PRRC2C, DCTN3, ZNF276, PARP12, SOD1, UBL5, FLI1, PRKX, SUPT4H1, TNFSF13B, CSTA, ATP6V0D1, GYPC, APOBEC3A, KRTCAP2, HOPX, H4C3, NDUFB8, YWHAB, HECA, ARHGAP25, SF3B6, RNASEH2C, CDC37, DTX3L, LPCAT1, CKLF, IFI44L, NUCB1, EHBP1L1, NSA2, SERPINB1, PSMA7, NFE2, FKBP1A, UBALD2, BCLAF1, ATP5MF, NCF4, ELF1, SF3B1, ADGRG1, APRT, SKP1, IL1RN, ITGAX, TRIM22, PRDX5, TCIRG1, GRK3, CSTB, MRPL53, GLIPR2, SLC44A2, MATK, UBC, EIF3I, SNAP23, TYMP, UNC13D, BST1, UQCRC1, STAT6, MACROH2A1, GAS7, CPVL, UFC1, LAT, ST3GAL1, PSD4, TRPV2, MAX, COMMD6, EMC7, CYTH1, OSCAR, KLRB1, SERPINB6, RAD23A, BIN1, SLC7A7, SLC25A37, SDHA, EIF4G2, COX6B1, CLU, GLS, MSRB1, EIF3D, COX4I1, GPX4, PIK3R1, CYB561A3, IGSF6, TMA7, EZR, HK1, SUN2, BPTF, H1-10, SELL, TMEM176A, RAB10, PVRIG, HMOX1, CELF2, EVI2A, DAP3, MED15, CMPK1, LIME1, LGALS9, FGL2, SLC16A3, RTN3, ECH1, LRP1, GZMA, RPL38, NIPBL, WDR82, IFIT3, KMT2A, CHCHD1, PDAP1, PLBD1, MAZ, SPCS3, BTG2, LAMP1, CD96, DAP, MAPK1, COX6A1, VASP, CEBPB, ENSA, TRAM1, GNLY, DBI, CD79A, NAP1L4, MZT2B, VPS51, BCL11B, PLP2, SRSF11, ITGAL, SLC25A5, TXNDC17, CD55, ARPC2, HMGB2, PSME2, USP3, CAP1, H1-4, ATG3, POU2F2, RPL17, CDC42, RNF114, NDUFAF3, PRKCD, UQCR10, DOK3, HERPUD2, VAMP8, MYDGF, RPN2, RPL7, BAG1, FCER1G, IFNGR2, AKNA, PBXIP1, CAST, TXN, PTPN6, MRPS15, LEPROT, NDUFA11, ATP6V1F, COX7A2, PDXK, PLXNC1, CLTA, TNIP1, PKN1, CCR2, SNX5, ISG15, ITGB1, CSNK1G2, LYN, HMGN1, ADD3, BID, MIF, EIF2AK1, S100A8, PRKCSH, ASAH1, EIF2S2, MBD2, SARAF, CASP4, LY6E, TNFRSF1A, PNN, NDUFB3, FCGR3B, MPP1, ZNF385A, COTL1, CX3CR1, PLEKHO1, NMI, GPX1, MACF1, NINJ1, CRIP1, SH3KBP1, DDX6, TSPO, SKAP2, ZFP36L1, HSH2D, EIF5A, CD8A, SELENOK, SEMA4A, CLSTN1, SMDT1, ATP2A3, SLC15A3, CD4, ALKBH7, ETFB, RIPOR2, ARPC3, TM9SF4, PPP6R1, IL2RB, LTBR, MNDA, ZNF467, IFITM3, SORT1, RBM39, RNF44, RABAC1, PSME1, HIGD2A, SERP1, S1PR4, HK3, NDUFC1, NKG7, RAP2B, CTSC, JUNB, CMTM7, RAB1B, ANPEP, SLC2A3, TRAPPC1, RNF213, SIGIRR, SEM1, S100A12, EIF3H, RPL22, TMEM259, PNRC1, TPM3, CD74, SYNRG, PARL, BCAP31, EIF4H, GIT2, FLII, CHST15, PTAFR, CTSD, NDUFB4, VAMP5, ATP5F1E, SDCBP, CD7, FUS, ALDH2, HEXB, TNFRSF14, NFATC3, CHP1, GSTO1, CDC42SE2, EIF4G1, PCBP2, SYNGR2, GBP5, MEGF9, CCR7, PCM1, RNASET2, PTDSS1, ARL6IP1, HSPA8, GRB2, PRAM1, MX1, MBP, TACC3, EMB, LRPAP1, CD63, UQCR11, CD52, HBA1, UBB, LILRB3, SFPQ, CALR, GBP4, TRIM25, NFATC2, CD44, APOL6, XPO6, RPL27, ADAM8, NOP56, PRKCB, SLC11A1, EIF2A, RSAD2, PRF1, HBB, ANKRD12, RPL29, IL17RA, STK4, APOBEC3G, CSF1R, NAA38, NCOR1, TAF10, RBM5, ST6GAL1, ATP5MC1, TCF7, KMT2E, LILRA2, POLR2F, RASAL3, PSMB6, FCGR2A, CDKN2D, BTN3A2, LDLRAP1, VAV1, SHKBP1, CD33, PYCARD, CALM2, ABLIM1, AGTRAP, PSMB10, CD47, RAB3D, TLN1, MYADM, NUCLEOLIN, DAPP1, GIMAP2, OAZ1, GAPDH, CORO1B, UBR4, BTN3A1, TYROBP, GDE1, ABI3, ATRX, ARF1, KAT6A, ARHGEF3, FLNA, MYH9, PSMF1, KDM2A, ACTR3, CIRBP, CDC42SE1, ALOX5, CDC42EP3, ITGAM, GRN, OSBPL8, CEBPD, CTNNA1, NDUFS5, NOSIP, KCNA3, NCKAP1L, NDUFS6, SUPT5H, CYTH4, STX10, DGUOK, CXCR4, PILRA, TSC22D3, ARPC1A, COX7B, TMBIM4, DHRS7, ARHGEF2, BRI3, RASA3, HDLBP, PRKACA, IFI27L2, PIK3CD, BOD1L1, LDHB, APOBEC3C, PRELID1, CDK5RAP3, TGFBI, IGLL5, COX14, PEBP1, SERPING1, DUS1L, UBTF, PPP2R1A, TMEM219, PAG1, GNB1, RASSF2, IL10RB, LY86, STX16, DEGS1, EEIG1, CST7, NDUFA2, NKTR, CAPN2, SF3A2, PDCD5, NDUFB2, NOP53, SEC11A, SAMD9L, TSTD1, SF3B5, LIMS1, NMT1, CARS2, GZMH, PLD3, CTSA, CD5, EPSTI1, SPEN, SYNE1, HNRNPM, IMP3, MRPS21, CYLD, COX7C, NEDD8, SP100, HIPK3, MYL12B, TMEM176B, IFI35, GSTK1, HSPB1, UBA7, RAB8A, PARP9, PNISR, RAB31, LITAF, CLEC7A, CD14, PRDX1, IDS, PNKD, DPYD, FOXP1, PRDX6, CD3D, ANKRD11, EMC4, BLVRB, VMP1, FAM107B, ORMDL3, IRF1, ARGLU1, LSP1, AOAH, TIAL1, PPP1R9B, MRPL52, CCT5, UBE2Q1, ITGB7, S100A9, VAMP2, GRINA, GMFG, PFKL, DEF6, SYTL1, IGF2R, ELOB, SRP9, TRAPPC5, TMSB4X, ATP5ME, OAS3, STAT3, RBX1, TMC6, RPL14, PTTG1IP, WAS, S100A6, FCGRT, NKIRAS2, MAP3K3, ANXA1, ATP5PD, RAB24, ZNF106, LIMD2, SPG21, ITPK1, BLOC1S1, RNH1, JADE2, CDC25B, RNF130, EHD1, ATP5MG, H1-2, TNFAIP2, SNRPF, LSM14A, TRABD, BTF3, NSMCE1, IKZF1, PTMA, HLA-DRB5, GNPTG, LCK, NAPA, CHMP2A, MTMR14, RPS28, ARF6, HLA-DQA1, ILF2, ILF3, BCL9L, CLEC2D, IRF3, REEP5, SORL1, SH3BGRL, COX8A, SQOR, LAMTOR4, VAMP3, GRK6, MSN, RESF1, KMT2C, HNRNPH1, CD3G, PLXDC2, FBXL5, ARHGAP4, MORF4L1, SUMO2, SPN, ACAA1, RTN4, BIRC3, SLCO3A1, SNX27, SULT1A1, FIBP, PLXNB2, ZNF706, PDIA4, RPL6, CLEC12A, BAZ1B, EPB41, SPTLC2, LMAN2, SRM, CYC1, THRAP3, NUP210, PTP4A2, IMPDH1, TMEM167A, PSMB2, ARAP1, PTPN18, DNAJC8, NAP1L1, ACSL1, CAB39, PIM2, TSC22D4, CARD16, PPIB, EIF6, TRIM8, SDHB, CD163, SELENOH, DDX23, MAVS, KLF2, WDR83OS, RPS29, NDUFA3, HERC1, LAMTOR1, FKBP8, CD48, RAN, R3HDM4, CCL4, XRN2, OGA, RAB29, SPTAN1, LASP1, ZDHHC7, KLF6, SAP18, RAC1, SIRPA, CERS2, SH3BP2, WBP2, PPP2R5C, IRF5, STARD7, AP2S1, IFITM1, CSDE1, SSBP3, IKZF3, MYCBP2, MAP7D1, CALM1, RPL41, MTPN, BRK1, ALDOA, SIPA1, YBX1, CARD11, MAPKAPK3, COX17, JAML, MCEMP1, CYBB, CIAO2B, RPS26, TLE3, UCP2, UBE2L6, NUP62, SPON2, TNRC6B, APOL1, IRF7, MS4A7, G6PD, GUCD1, TIMM8B, STK24, PPP1R7, PABPC1, UTRN, PLAC8, CHD2, POLR1D, FCN1, NECAP2, SNU13, POMP, FOS, AGFG1, RALB, CPPED1, PIK3IP1, PRPF8, TMEM248, GSTP1, CCNY, ARRB1, KARS1, COXFA4, ZC3HAV1, ATP6V1A, HEBP2, YBX3, MRFAP1, MPHOSPH8, PPDPF, ANAPC15, CARD19, SCO2, FGFBP2, CNPY3, TSPAN32, WIPF1, HUWE1, RHOF, LAMTOR2, SEC61G, RPS27L, ACAP1, HADHA, CCL5, CLEC2B, RAP1A, SNRNP200, HSP90AA1, GNAI2, LSM7, CDA, PPM1M, SMARCA2, GNG2, NDFIP1, LGALS3, ATP2B4, UBE2J1, SPI1, VPS29, BCKDK, CAPN1, ANXA6, MAPRE2, MOB1A, PLAAT4, PHC2, PRRC2B, U2AF2, CREG1, GIMAP6, TXNIP, TXN2, IL2RG, ORAI2, PDCD4, TYK2, S100A10, OS9, DRAP1, METTL9, ARHGEF1, SETX, SSBP1, PFDN5, RSU1, RILPL2, NFAM1, ADIPOR1, UQCRH, SYK, SON, NFKBIA, STK10, ATP6V0B, NBEAL2, RHOA, STAT2, LAP3, DENND1C, TIMP1, EIF3K, FAM32A, RAP1B, DOCK8, JUND, UQCRFS1, LILRB4, LTA4H, ETS1, MYO9B, PSMA5, COX5B, CISH, PPIA, PHPT1, CNP, ANXA11, TRAF3IP3, CAT, LAMTOR5, FYN, MAFB, EIF2S3, DDX5, DYNLRB1, LBH, SRGN, EIF3E, CD2, COLGALT1, ZC3H11A, TMT1A, RFLNB, TMC8, PFN1, HVCN1, ARPC1B, ENO1, GM2A, SMIM26, CD247, LUC7L3, MS4A1, SOD2, DDX17, CD300E, RBL2, XAF1, OST4, SCPEP1, UBE2I, PRKCH, OAS1, CST3, SP110, ACADVL, NCF2, PSAP, TAF7, AKR1A1, SLA, CD27, PTGES3, PML, TRMT112, GCA, COMMD9, SIRPB1, SERPINA1, RNF181, CSF3R, BLVRA, FES, CD36, LILRA5, CEBPA, SCAF11, VSIR, GRHPR, MT2A, ATP5F1B, ARL6IP5, RNASE6, ARHGAP15, RGS19, CORO1A, YWHAZ, HM13, RNASE2, KDM5A, WIPI2, LAT2, LGALS3BP, CFP, UFD1, PSTPIP1, TCF25, ERP29, MDFIC, FCMR, RPS4Y1, S100A11, TES, NAGA, SRP14, PSMB1, RPLP0, TMEM123, SH3BGRL3, FNBP1, PSMB3, DNAJB1, EVI2B, SMG1, FKBP5, KIAA0930, SNF8, POLR2L, UQCRB, TMEM109, GLUL, KDELR2, EMILIN2, SAT1, COMT, LILRA1, PPP4C, RIN3, ESYT2, GNG5, ZBTB7A, SDHAF2, VIM, ARRB2, SEC61B, RBM3, RNPEPL1, PCED1B, EID1, FGD3, POLR2J, DENND4B, LAPTM5, VCAN, HSPA5, TRIOBP, SATB1, FERMT3, ISG20, RASSF5, LRRC25, GDI2, AFTPH, IFI30, CHCHD10, CTSB, EEF1A1, MAL, CTSS, MGST3, CREBBP, JAK3, CD8B, SNRNP70, RPL24, PTPRC, TMCO1, HOOK3, DAZAP2, RGS14, MICU1, NDUFA7, IGBP1, TMEM147, SET, EVL, RPL4, EIF3F, TERF2IP, STK38, JAK1, RPS27, P4HB, CTSH, ATP5PO, EIF4A2, TBCA, RPL23A, MYD88, TGFB1, STAT1, MPEG1, ERAP2, COX7A2L, IL7R, CELF1, OAS2, GIMAP1, DUSP22, RASSF1, MICOS10, SYNCRIP, FKBP11, RBP7, COX6C, NAGK, PTPRE, ATP5PB, RPL10A, INPP5D, HNRNPK, SAT2, UBA52, SLC38A1, HCK, UBA1, SF1, PLCB2, SLFN5, NHERF1, RBMS1, TKT, FLT3LG, MX2, ANXA5, ERH, CFD, PAIP2, NUCKS1, PGD, SRI, NDUFB9, HMGA1, CCM2, CCNI, APBB1IP, ICAM2, PAPOLA, ANAPC11, LGALS1, TNFAIP8, ZAP70, ARHGAP30, QKI, ADCY7, SERF2, MKNK2, RGS2, CTDNEP1, YPEL3, SRRM2, NRDC, RNPS1, TNFRSF1B, PAK1, POLE4, TOMM7, MAN2B1, CD3E, C1QBP, LMO2, C5AR1, GNS, APMAP, TMSB10, DGKD, THEMIS2, RPL37, HMGB1
Column: mmc4.xlsx-compare_phaseVShealthy-Unnamed_6

Genes (7): CD3E, FOXP3, CBLB, LILRB4, TGFBR2, IDO1, LILRB2
Column: mmc5.xlsx-Sheet1-Table_S4_The_gene_lists_used_in_this_study

Genes (8): KLRC2, NKG7, GZMA, GZMH, PRF1, KLRD1, GZMB, GNLY
Column: mmc5.xlsx-Sheet1-Unnamed_1

Genes (18): CD40LG, PVR, CD2, CD5, ICOS, CRTAM, CD9, SLAMF1, CD48, CD55, TNFRSF4, CD28, CD7, CD6, CD27, CD226, TNFRSF14, ICAM1
Column: mmc5.xlsx-Sheet1-Unnamed_2

Genes (8): TNFRSF18, VSIR, HAVCR2, LGALS1, LAG3, CD274, PDCD1, TIGIT
Column: mmc5.xlsx-Sheet1-Unnamed_3

Genes (10): FCGR3A, KLRC3, FCGR3B, KLRF1, CD226, NKG7, CD244, KLRC2, CD2, KLRC4
Column: mmc5.xlsx-Sheet1-Unnamed_4

Genes (20): SIGLEC9, KIR3DL2, CD96, CTLA4, PDCD1, KLRD1, LAG3, CD48, CD47, KLRG1, KIR2DL1, SIGLEC7, CD200R1, TIGIT, KIR2DL3, LAIR1, HAVCR2, KLRC1, KLRB1, KIR3DL1
Column: mmc5.xlsx-Sheet1-Unnamed_5

Genes (15): GZMA, GZMK, GNLY, FCGR3B, FCGR3A, IL2RB, TNFSF10, FASLG, GZMH, PRF1, LAMP1, NKG7, GZMB, FAS, IFNG
Column: mmc5.xlsx-Sheet1-Unnamed_6

Genes (183): CASP1, ZNFX1, ISG15, GBP6, ST3GAL5, CD74, IRF2, IL10RA, USP18, TMT1B, SECTM1, PLA2G4A, BST2, HLA-DQA1, PNPT1, IRF7, CCL2, PDE4B, CXCL10, RAPGEF6, PNP, GPR18, B2M, ZBP1, PARP14, BPGM, MTHFD2, MT2A, CD69, SOD2, TRAFD1, CCL5, PARP12, FCGR1A, EPSTI1, SLAMF7, HIF1A, MX1, IFNAR2, IL2RB, C1S, C1R, OGFR, UBE2L6, RIGI, ISG20, JAK2, PLSCR1, IFI35, STAT1, TNFAIP3, PSMB2, ADAR, GCH1, STAT4, TNFAIP2, VCAM1, RTP4, LY6E, LYSMD2, RNF213, LCP2, SAMD9L, CASP4, IL15RA, SLC25A28, SELP, EIF4E3, PML, IRF8, XCL1, FAS, SAMHD1, CD38, STAT3, NAMPT, SOCS3, CSF2RB, SOCS1, OAS2, PTPN1, CDKN1A, CD86, CD40, TNFAIP6, RBCK1, RIPK2, PSMA2, ARL4A, ISOC1, APOL6, ITGB7, PSME1, IFI27, IFIT2, TDRD7, EIF2AK2, OAS3, CD274, FPR1, PTPN2, PTGS2, NCOA3, CMKLR1, CMPK2, MX2, XAF1, STAT2, RNF31, TXNIP, IFI44L, TOR1B, VAMP8, LAP3, IFIT1, NUP93, TRIM25, GZMA, PELI1, PSMB10, LGALS3BP, SSPN, IRF1, CASP7, MVP, FGL2, MYD88, RIPK1, TNFSF10, TRIM14, IRF9, VAMP5, ST8SIA4, CASP3, PFKP, IFITM2, IL15, BANK1, PSMA3, AUTS2, IFIH1, SRI, IL18BP, RSAD2, IRF5, LATS2, IFI44, IRF4, OASL, IL6, SERPING1, HELZ2, PIM1, DDX60, SPPL2A, NFKBIA, GBP4, NMI, IFI30, ARID5B, IL4R, NLRC5, UPP1, BATF2, IFIT3, NFKB1, IFITM3, CMTR1, CIITA, IL7, NOD1, CASP8, SP110, CFH, BTG1, IDO1, PSME2, TRIM21, DHX58, HERC6, P2RY14, PTPN6, ICAM1
Column: mmc5.xlsx-Sheet1-Unnamed_7

Genes (20): SH2D1A, GZMK, PDCD4, CD27, IL2RB, IFRD1, PABPC1, TCF7, PIK3R1, CLDND1, CD44, CNN2, EIF3G, XCL1, CAPN12, CD74, XCL2, KLRC1, CMC1, SPTSSB
Column: mmc5.xlsx-Sheet1-Unnamed_8

Genes (62): IRS2, BHLHE40, IRF1, CEMIP2, ZFP36, SLC38A2, ATG2A, YPEL5, IRF2BP2, FOS, DNAJA1, RAB5IF, IER5, ZFP36L2, EPC1, SERTAD1, NR4A2, SRSF7, IFRD1, CCL3L1, ZBTB10, SRSF2, RBM39, FOSB, CCL4, TSPYL2, AMD1, CLK1, MT2A, ZNF331, BTG1, PIM1, PTGDS, CREM, CCNH, JMJD6, SLC15A4, PPP1R15A, RGS2, JUN, DUSP1, NFKBIA, CXCR4, EIF1, PMAIP1, RHOH, MAFF, BTG2, RGS1, CSRNP1, JUNB, MYLIP, IER2, CCNL1, CCL3, GADD45B, ZC3H12A, SDR42E2, NFKBIZ, TLE4, TNFAIP3, CD69
Column: mmc5.xlsx-Sheet1-Unnamed_9

Genes (6): CD3E, VIM, CCL5, S100A6, CD52, KLRC2
Column: mmc5.xlsx-Sheet1-Unnamed_10

Genes (143): NDUFB2, VASP, SH3BGRL3, S100B, HLA-A, CTSD, TTC38, PSMB10, CAP1, CFL1, NKG7, DAD1, ALDOA, PLEK, AKR1C3, ANXA6, ACTR3, DBI, TMED9, PTPN6, PSMB3, GSTP1, ABI3, LSP1, RAC2, APMAP, KLRD1, PSAP, GIMAP7, CARD16, ACTB, ADGRG1, LCP1, ENO1, NCR3, SH2D1B, PPIA, FGFBP2, CAPZB, ACTG1, SCP2, PPP1CA, PFN1, CD63, CD53, PGAM1, APOBEC3C, CD99, CORO1A, CD244, PDIA3, SPN, PPIB, GZMB, PLAAT4, HOPX, ANXA1, ARPC3, HNRNPA2B1, PRDX5, FGR, UBB, DHRS7, ARPC4, MYOM2, RHOC, MYL6, PSME2, GZMH, SDF2L1, VAMP8, CALR, PLEKHF1, ALOX5AP, ITGB2, S100A4, SPON2, EMP3, BSG, TMBIM6, YWHAB, TRAPPC1, PRSS57, RHOA, CYBA, CX3CR1, CTSC, ITGB7, CTSW, LAIR2, S1PR5, TPST2, APOBEC3G, WDR1, UCP2, TXNIP, CALM1, HSPA8, GLRX, FCGR3A, CLIC3, ARL6IP5, MSN, CLIC1, STOM, PDIA6, PTPRCAP, CDK2AP2, MYL12A, GNLY, CD247, KLRF1, ATP6V0E1, POLR2G, UBL5, LAIR1, CST7, ARPC2, PSMB9, B2M, PPP1R18, PTGDS, FCRL6, OSTF1, ANXA2, PLAC8, ZAP70, MICOS10, RAP1B, AGTRAP, PRF1, S100A11, MANF, GZMA, TMSB4X, ARPC5, ARPC1B, LGALS1, FCER1G, PRSS23, SELENOT, MYL12B, DYNLL1
Column: mmc5.xlsx-Sheet1-Unnamed_11

Genes (68): ARHGAP30, RAP1B, SAMD3, PLAC8, FGFBP2, SLFN5, S1PR5, GZMB, EVL, CD38, LIMD2, ALOX5AP, PRSS23, TMEM107, TRAF3IP3, TTC38, ACTR2, PRKCH, AKR1C3, DDX17, PRF1, PLEK, H1-4, FGR, CD160, GZMA, C12orf57, FCER1G, CLIC3, PTPRC, OSTF1, GNG2, H2BC12, DYNLL1, H2BC5, ZEB2, MYOM2, ADD3, DHRS7, PTPRCAP, IFI16, PTPN6, FCGR3A, HNRNPK, PTCH2, CORO1A, CX3CR1, UCP2, CD247, FCRL6, H2BC21, CEP78, H1-2, HNRNPA2B1, PPP1R18, H1-3, ACTB, ADGRG1, PSMB9, ANXA6, MYL12A, RAC2, APMAP, SPON2, SELPLG, LAIR2, ARPC5, WDR74
Column: mmc5.xlsx-Sheet1-Unnamed_12

Genes (59): RHOB, LTA, CCL3L3, TNIP1, ZC3HAV1, ETV3, EHD4, CCL4L1, HELB, IFIT3, RPS4Y1, CCL3, BTG2, LAX1, TNF, NFKBIZ, SBF2, ANKRD28, EFHD2, MT2A, RAB5IF, YBX1, APOL6, BTG1, MIA3, PPP1R15A, FTH1, ARHGAP11B, CLEC2B, FOS, NR4A2, CDKN1A, RBM39, CCL5, IFIT2, ZEB2, SFT2D2, CD69, PTGER4, RGS1, IGFBP7, CCL4, IFIT1, GCA, KLF9, ISG15, DDX3Y, OASL, HERC5, PMAIP1, PPP2R5C, NANS, CCL3L1, TNFAIP3, ELF1, ZBTB20, PRDM1, CCL4L2, ZBP1
Column: mmc5.xlsx-Sheet1-Unnamed_13

Genes (14): S100A4, CLEC7A, TLR6, FPR1, S100A9, TLR4, S100A8, CLEC4E, CD36, HMGB2, TLR2, TLR8, S100A12, SYK
Column: mmc5.xlsx-Sheet1-Unnamed_14

Genes (24): ACIN1, PDE1B, CDK6, MT1G, MYC, CD74, GPR68, CD4, MED1, CSF1R, JUN, CSF1, MYH9, PIR, PPARG, FES, IL31RA, BMP4, FASN, IRF7, FOXP1, INPP5D, IFI16, CTNNBIP1
Column: mmc5.xlsx-Sheet1-Unnamed_15

Genes (87): KLRC4, PSME3, ULBP2, CTSL, LGMN, FCER1G, HSPA6, CTSB, HSPA4, CD1C, ULBP3, CD4, RFXAP, PSMD10, CD8B, PSMC2, TAPBPL, CD209, KIR2DL1, ERAP2, CANX, B2M, RELB, ICAM1, PSMD6, PSMD5, HLA-DRB5, PSMD4, PSMC3, PDIA3, PSMD11, CD8A, CD1E, CD1A, HSPA5, PSMC4, HFE, PSMD3, THBS1, PSMD1, HSP90AB1, NFYA, PROCR, RFX5, RFXANK, CTSS, KLRC3, NFYB, RAET1E, FCGRT, KIR3DL2, IFNG, PSMC1, SEM1, KLRD1, CREB1, HSPA8, IFI30, PSMD7, PSME2, PSMC5, AP3B1, UBR1, CD74, CD1D, CD1B, KLRC2, TRPC4AP, ULBP1, ERAP1, KLRC1, HSP90AA1, MR1, PSMD13, ADRM1, PSMC6, PSMD14, NFYC, PSMD2, KIR2DL3, HLA-DQA1, CALR, PSME1, UBXN1, CIITA, PSMD8, KIR3DL1
Column: mmc5.xlsx-Sheet1-Unnamed_16

Genes (52): CDC25C, CDCA8, KIF2C, HJURP, NEK2, CDCA3, TOP2A, CDCA2, SMC4, TPX2, UBE2C, KIF20B, AURKB, ANLN, CENPE, CKS2, NUF2, GTSE1, DLGAP5, TUBB4B, AURKA, PSRC1, MKI67, LBR, CDC20, CENPF, CKAP5, CBX5, HMGB2, HMMR, BIRC5, NDC80, ANP32E, TTK, BUB1, TMPO, NUSAP1, CTCF, ECT2, CKAP2, CKS1B, NCAPD2, CENPA, GAS2L3, CKAP2L, CDK1, G2E3, RANGAP1, TACC3, CCNB2, KIF23, KIF11
Column: mmc5.xlsx-Sheet1-Unnamed_17

Paper: PMC10952083 (part 2 of 2)
